Paper: PMC4650867
Gene lists read by software from the paper's tables and supplementary files (Rummagene). Names were converted to human gene symbols, whatever the organism studied; row order is not kept.

Column: 12918_2015_228_MOESM4_ESM.xlsx-DifferentiallyExpressedTFs_txt-TF
Genes (30): EBF1, TP53, FOXF2, GATA6, POU2F2, PRRX2, NFIB, NFKB1, FOSL2, CREBL2, TCF7L2, GLIS3, MYC, REL, GATA3, TBX5, CREB3L2, NKX2-6, STAT5A, SMAD1, SOX6, OSR2, RELB, FOXL1, AHR, SMAD6, IRF2, SOX13, NFATC1, MYB

Column: 12918_2015_228_MOESM4_ESM.xlsx-GMITnetwork-TF
Genes (30): ARID5B, TCF3, FOXO4, NR3C1, ZNF281, FOSL1, RB1, HBP1, STAT2, MAZ, SMAD1, MYBL2, E2F8, TFAP4, E2F7, E2F1, STAT3, SP1, GABPB1, ETS1, CBFB, SMAD3, TCF4, ETS2, MXI1, NR4A1, CTCF, GLI3, CEBPD, PATZ1

Column: 12918_2015_228_MOESM4_ESM.xlsx-PANDAnetwork-TF
Genes (30): MYF5, NR2F1, KLF4, TCF3, ARID5B, EGR2, EGR1, SP2, EGR3, MYOG, SP3, ZNF281, TCF4, MAZ, TCF12, NHLH1, WT1, ASCL2, SMAD3, ASCL1, MZF1, ZBTB7B, MYF6, NR2F2, GATA6, SP4, EP300, SP1, MYOD1, TFCP2

Column: 12918_2015_Article_228.nxml--Regulator
Caption: ranked by the combined network score applied to the PANDA network, and found that **1**  Top thirty viral oncogene-associated TFs ranked by combined network scoreTCF4TCF12TFCP2ZBTB7BSP4IKZF1MYOGSMAD3BCL6BWT1LMO2SP2CREB5TCF3MXI1NRF1CREB3L1USF1GABPB1NHLH1MAXNR1H3USF2SMAD4STRA13NR1H2EBF1TFAP4RXRBNFE2L2
Genes (29): IKZF1, TFAP4, TCF3, CREB5, LMO2, MXI1, CREB3L1, NFE2L2, GABPB1, SMAD3, USF2, NR1H2, BCL6B, NR1H3, TCF4, TFCP2, SP4, TCF12, ZBTB7B, SP2, MYOG, NRF1, RXRB, EBF1, WT1, MAX, NHLH1, USF1, SMAD4
